Paper: PMC11287038
Source: Rummagene, which extracts columns of genes from supplementary tables. Genes are given as human symbols even where the study used another organism, and not in the table's order.

Column: IEJ-19-176.nxml-Table_1-Groups
Genes (5): BAG6, C6orf47, CLIC1, GPANK1, PRB3
